Paper: PMC9530275
Source: Rummagene, which extracts columns of genes from supplementary tables. Genes are given as human symbols even where the study used another organism, and not in the table's order.

Column: fcimb-12-998748.nxml--mRNA
Caption: different miRNAs, which are significantly different (****P<0.0001, *P<0.05) and consistent with lncRNA expression ( **Table 4**)  Predicting the role of lncRNA-miRNA-mRNA in COVID-19SMAD4EZH2PTENIGF1RDNMT3BLAMC1METNASPSPARC
Genes (9): DNMT3B, EZH2, IGF1R, LAMC1, MET, NASP, PTEN, SMAD4, SPARC
